Source: Rummagene, which extracts columns of genes from supplementary tables. Genes are given as human symbols even where the study used another organism, and not in the table's order.

Genes (321): CTHRC1, WNT2B, PRELP, WNT1, BGN, LAMC3, COL16A1, CILP2, CRISPLD2, MTM1, C6orf15, HAPLN1, EPYC, COL11A2, CXCL12, SPOCK3, COL6A5, ADAMTS19, SMOC2, TNR, ANGPTL4, THBS3, ADAMTS3, MMP27, MMP15, HGFAC, SMOC1, TFPI, ADAMTS16, LAMA5, LAMA1, RBP3, CXCL5, MMP11, ADAMTS13, LAMB4, COL6A6, MMP7, KAZALD1, TIMP3, COL19A1, MATN1, LAMB1, ADAMTS12, CRTAP, CHI3L1, TNN, WNT4, TIMP1, MMP9, ELN, NPNT, OMD, HAPLN2, ERBIN, LCN2, THBS2, MMP1, COL21A1, COL4A6, NTNG1, VIT, CHADL, SFTPA1, COMP, NTN1, OPTC, OTOL1, LAMA2, VWF, CHAD, FBLN2, LOX, ADAMTSL3, FBN2, THBS1, OTOGL, DMP1, SMC3, WNT7B, COL20A1, LTBP3, BMP2, BMP5, FGG, TGFB1, SPARCL1, TUFT1, ADAMTS15, COL4A1, WNT5A, RELN, MFAP4, COL22A1, CPZ, MMP13, LTBP4, VEGFA, CRISP3, COL15A1, ANXA2, COLQ, MMP28, MMP16, MFAP2, MFAP1, DSPP, ADAMTS4, WNT10B, EMILIN2, HMCN1, ANOS1, MEPE, COL4A2, COL27A1, ABI3BP, MUC4, PODN, FMOD, NTN4, TIMP2, HAPLN4, VWA1, BMP1, TECTA, WNT16, MUC6, CCN1, CILP, WNT9A, GRN, MMP21, CELA1, WNT6, MMP17, DPT, COL18A1, HSPG2, COL9A1, NID1, SFTPA2, TINAGL1, ADAMTS7, RPTN, COL28A1, APLP1, LTBP1, ADAMTS9, COL8A2, COL9A3, LOXL2, MMP10, COL14A1, NYX, ZP4, TGFBI, PRSS36, MMP26, PLG, WNT3, NID2, TIMP4, MMRN2, ECM1, MMP20, SFTPC, COL24A1, ENAM, WNT2, MMP25, LAMB3, MMP12, LAMA3, PGF, VCAN, ELANE, PDGFA, EDIL3, MMP3, MUC5B, PLAU, COL5A3, TFPI2, SPOCK1, NTN5, PODNL1, CCBE1, FAM20C, UCMA, COL4A5, ZP2, WNT5B, HDGF, MMP23B, TNC, FREM1, EMILIN1, ADAMTS18, FGF7, SPARC, MMP8, COL26A1, MMP24, CCDC80, FN1, COL12A1, THBS4, MGP, HAPLN3, WNT8A, LAMC1, IMPG1, ADAMTS17, MMP14, FREM3, WNT10A, NTNG2, ACHE, LAMA4, THSD4, BCAN, COL9A2, LUM, COL5A1, MATN3, SPOCK2, MMRN1, SPP1, SFTPB, AMBN, OTOG, POSTN, ADAMTS1, COCH, FBLN1, OGN, COL8A1, MMP19, EMID1, LOXL3, COL6A3, AMELX, LAD1, SPON2, AGRN, ADAMTS2, WNT7A, LTBP2, EFEMP2, EMILIN3, ADAMTSL2, WNT3A, TGM2, ZP1, ADAMTS10, ADAMTSL1, WNT11, ADAMTS14, MAMDC2, LAMC2, ADAMTS5, COL5A2, BMP4, COL11A1, VWC2, FBN1, MFAP5, COL4A4, KERA, COL6A1, ASPN, ANG, NTN3, TINAG, ADAMTS20, DGCR6, P3H1, TNXB, FBN3, MMP2, PI3, PCOLCE, EFEMP1, VMO1, AMELY, PAPLN, MATN2, SFTPD, EGFLAM, WNT8B, ECM2, LOXL1, COL1A1, CCN2, CALR, LGALS3BP, VEGFC, SPON1, USH2A, ADAMTS6, ACAN, COL10A1, FBLN7, DCN, COL4A3, LGALS1, LAMB2, AMTN, KISS1, ADAMTSL5, BGLAP, ZP3, ANGPT1, NCAN, COL2A1, COL1A2, COL3A1, ADAMTS8, COL6A2, FBLN5, VTN
Column: supp_evu228_Supplemental_Spreadsheets_S1-S29.xlsx-S1_Dom_Arch_Conservation-Unnamed_1; supp_evu228_Supplemental_Spreadsheets_S1-S29.xlsx-S12_Quantifying_Gain_and_Loss-Unnamed_1
Caption: Supplementary Data

Genes (206): COL21A1, COL4A4, FBN2, COL6A5, COL4A3, FRAS1, LAMA2, MATN1, UCMA, COL4A6, EFEMP1, COL8A2, COL25A1, COL2A1, VWA1, MFAP4, COL10A1, TECTA, OMD, COL20A1, SMC3, MMRN2, COL15A1, DCN, COL4A2, COL14A1, EMID1, FAM20C, SPARC, HAPLN4, CHI3L1, EMILIN1, OPTC, BGLAP, VWC2, COL13A1, LAMC3, COL6A3, EFEMP2, ITGAV, SPON1, LAMB4, LAMB3, MFAP2, LAMB1, EGFLAM, C6orf15, FBN1, ZP4, CRISP3, ZP3, CHAD, SMOC1, COL4A1, FREM2, NTN5, PAPLN, ABI3BP, ITGA3, COL5A1, COL1A1, SMOC2, THBS2, ANOS1, MGP, COLQ, CRISPLD2, LAD1, TGFBI, ASPN, COL27A1, HAPLN2, LAMA3, COL8A1, OTOL1, TNXB, EGFL6, THBS1, MAMDC2, EMILIN3, NTN3, FBLN1, NTN1, MFAP5, TUFT1, TGFB1, FBN3, FBLN5, FREM3, CTHRC1, OGN, VIT, COL9A2, ZP2, FBLN7, TINAGL1, THBS4, ITGB5, SPARCL1, DSPP, COL26A1, LAMC2, PODNL1, DPT, FBLN2, COL1A2, NTNG2, ITGA1, THBS3, ECM1, EPYC, OTOGL, DGCR6, RELL2, COL23A1, COL9A3, NTNG1, COL11A2, MATN2, HMCN1, COL22A1, AMBN, NAV2, CILP2, CILP, ECM2, CRTAP, COCH, AGRN, COL4A5, PRELP, COL11A1, COL17A1, NTN4, MMRN1, USH2A, COL28A1, COL24A1, LAMB2, ITGA5, HAPLN3, COL6A1, NID1, ENAM, MTM1, COMP, COL16A1, NCAN, RBP3, AMELY, TNN, LAMA5, TNC, AMELX, MEPE, KAZALD1, BGN, MATN3, PODN, TNR, RPTN, TINAG, ACAN, NYX, VCAN, COL19A1, ZP1, COL18A1, ANTXR2, EMILIN2, ITGB3, FN1, SPON2, CCDC80, MFAP1, HSPG2, NID2, AMTN, ELN, DMP1, LAMA1, LAMC1, KERA, HAPLN1, TECTB, THSD4, VMO1, CHL1, LUM, CHADL, COL6A6, COL5A3, OTOA, COL9A1, COL12A1, LAMA4, COL7A1, CCBE1, COL3A1, COL6A2, BCAN, LTBP1, FREM1, NPNT, COL5A2, OTOG
Column: supp_evu228_Supplemental_Spreadsheets_S1-S29.xlsx-S1_Dom_Arch_Conservation-Unnamed_198
Caption: Supplementary Data

Genes (180): ELN, COL1A2, FLT1, PLG, LGALS8, F7, EMILIN1, TGM2, COL1A1, MMP12, GAS6, NOG, NRP1, SFTPD, F5, DAG1, VLDLR, VTN, COL6A3, FGF7, SOSTDC1, HSPD1, BMP15, PLAUR, BMP6, ADAMTS1, MMP8, MMP20, CALR, FGFR2, PPBP, ADAM15, TGFBR1, LAMA3, TLL1, IL15RA, IGFBP6, TNR, GPC3, MMP1, COL6A1, SPINT2, LAMB3, COL18A1, AMOT, MEP1A, GDF5, COL15A1, TIMP4, MATN1, F8, DPT, F13B, AXL, NPNT, IL10, ITIH2, COL6A2, ANTXR2, LAMA2, TGFBI, SERPINC1, LAMC2, KLK13, FGB, COL4A6, VEGFD, LRG1, COL11A1, LAMB1, CHRDL1, AGT, ITGB7, ITGA8, TGFB2, BGN, MMP2, LGALS1, FGF10, PAPPA, BMP2, GREM2, FGF3, COL4A3, CCN5, TF, COL8A1, GPC1, IGFBP5, MMP13, ADAM19, TIMP1, PDGFA, DCN, CNMD, ACHE, PGF, F11, MFAP2, IGF2, KISS1, FGF18, AHSG, FBN2, THBS1, NCAN, MMP16, ITGA2, LTBP1, SERPINE2, PRSS2, KLK6, COL9A2, LUM, SERPINA5, THBS2, CELA1, LAMC1, USH2A, IGF1, F13A1, MFAP4, ELANE, SPOCK2, COL9A3, PLXDC1, COL4A2, SPON1, FGFBP1, IL16, TWSG1, LGALS3, ENAM, COLQ, NID2, COL9A1, SERPINF1, VEGFB, NID1, FN1, FMOD, CXCL10, LAMA1, BCAN, SPINT1, WNT7B, FBLN5, BMP5, ITGB4, ADAMTS5, LOXL3, FBLN2, AGRN, FBLN1, PRH2, MYOC, LGALS3BP, PVR, SPARC, HSPG2, PRR4, CEACAM1, MMP7, LAMC3, MMP9, TGFB1, FBN1, LAD1, COL4A1, ANXA2, MFAP5, PF4, AMBN, TFPI2, COL7A1, F10, ANOS1, MATN2, PTPRZ1, TFPI
Column: supp_evu228_Supplemental_Spreadsheets_S1-S29.xlsx-S11_Hub_Analysis-Unnamed_1
Caption: Supplementary Data

Genes (127): LTBP2, SMOC1, COL14A1, FBN3, ADAMTS8, LAMA1, THBS1, MMP13, MMP9, ANOS1, THBS4, LTBP4, LAMB2, MMP17, LAMC3, ADAMTSL1, MMP2, ADAMTS18, NID1, COL6A2, ADAMTSL5, MMP8, HAPLN4, MMP1, COL20A1, ADAMTS4, ADAMTS6, COL12A1, HAPLN3, MMP3, MMP12, TNC, NTN1, SPOCK1, MMP28, USH2A, SPON1, TNN, COMP, MMP20, MMP19, LAMA5, EFEMP1, MMP27, LAMA4, ADAMTS5, FBN2, ADAMTS2, NTNG1, COL6A6, ADAMTS15, THBS2, TNR, ADAMTS16, SMOC2, NID2, ADAMTS14, HAPLN1, MMP24, MMP10, HSPG2, NPNT, FBN1, LAMA2, ADAMTS9, VCAN, LAMB4, FBLN5, TECTA, NTN3, NTN5, MATN2, MMP25, MUC6, LAMB3, MUC5B, LAMC2, ADAMTS13, LAMC1, FN1, CCN2, COL6A1, ADAMTS3, THSD4, HMCN1, THBS3, FBLN1, LAMB1, ADAMTSL3, NCAN, MATN1, MMP21, OTOG, NTNG2, MMP16, LAMA3, PAPLN, LTBP1, VWA1, ADAMTS17, SPOCK2, AGRN, EGFLAM, ADAMTSL2, MMP15, COL6A3, BCAN, COL6A5, ADAMTS12, EFEMP2, TNXB, SPOCK3, ADAMTS7, ADAMTS20, MMP7, ADAMTS1, ADAMTS10, CCN1, HAPLN2, ACAN, MMP14, MATN3, FBLN2, NTN4, ADAMTS19, LTBP3, VWF
Column: supp_evu228_Supplemental_Spreadsheets_S1-S29.xlsx-S26_Proteins_in_Clusters-Unnamed_3
Caption: Supplementary Data

Genes (54): THBS3, NID2, LAMC2, AGRN, EMILIN3, EMILIN1, COL5A3, FBLN2, CILP, COL24A1, TECTA, NTN3, FBLN7, LTBP3, ADAMTS18, COL4A5, MMP24, MUC6, MMP27, COL6A6, TIMP4, COL2A1, VCAN, MATN1, LGALS3, COL14A1, PCOLCE, TNC, THBS1, WNT8A, ADAMTSL3, NTN5, PRELP, ADAMTSL2, LAMC1, COL6A3, HSPG2, SMOC2, VEGFA, FBLN5, TGFB1, OMD, COL6A2, LAMA3, VIT, NCAN, FBN3, ANGPTL4, SPOCK1, CHADL, MMP9, VWA1, CCN2, HGFAC
Column: supp_evu228_Supplemental_Spreadsheets_S1-S29.xlsx-S29_Pattern_to_Protein_Mapping-Unnamed_36
Caption: Supplementary Data

Genes (74): TECTA, VCAN, COL4A4, LOXL3, OMD, LAMA5, ADAMTSL5, EMILIN1, COL28A1, FBN3, ERBIN, MUC4, LAMA3, MMP1, THBS1, FBLN2, HMCN1, PRSS36, HAPLN2, ADAMTSL1, NID2, COMP, HSPG2, ADAMTS18, NID1, ADAMTSL3, SMOC2, NTN1, COL14A1, EDIL3, TNR, LAMB4, BCAN, FBLN7, MFAP4, ADAMTS9, COL6A6, COL6A3, SPOCK2, LTBP2, KAZALD1, AGRN, COL3A1, HGFAC, RELN, MMP15, BGN, MMRN1, PLAU, MMP2, ZP2, BMP2, ADAMTSL2, COL11A2, LAMA1, COL1A2, TIMP2, COL12A1, VWA1, MUC5B, PRELP, CRISPLD2, NTNG2, ADAMTS17, VIT, LOX, MATN2, NTN3, WNT2, VEGFC, LAMC1, TNC, THBS3, FBN1
Column: supp_evu228_Supplemental_Spreadsheets_S1-S29.xlsx-S29_Pattern_to_Protein_Mapping-Unnamed_37
Caption: Supplementary Data

Genes (86): ACAN, COL6A5, MUC4, COL5A2, COL24A1, LAMA2, ADAMTS19, HMCN1, ADAMTS17, PLG, TNXB, COL5A1, TNC, MMP14, HGFAC, PODN, LOXL2, TNR, SMOC1, VIT, LTBP2, VCAN, LOXL3, MUC5B, ABI3BP, LAMA4, OGN, FBLN1, BCAN, COL27A1, ZP4, ADAMTSL3, NID2, PDGFA, BMP5, NTN1, MATN1, EGFLAM, SPOCK3, LAMA1, FBN2, EFEMP2, WNT1, MATN2, RELN, COCH, LAMA3, SMOC2, LAMA5, THBS2, SPARCL1, USH2A, SPOCK2, ADAMTS9, HSPG2, CCN1, TFPI, TIMP3, COL12A1, FN1, NTN5, COL4A1, MMP8, ADAMTSL1, PAPLN, FBLN2, VWF, THBS4, FBN3, COL20A1, FBN1, COL6A3, MMRN2, FMOD, FGG, HAPLN3, NYX, MMP2, ADAMTS18, ADAMTS8, ELANE, COL14A1, THSD4, MMRN1, COMP, NTN4
Column: supp_evu228_Supplemental_Spreadsheets_S1-S29.xlsx-S29_Pattern_to_Protein_Mapping-Unnamed_38
Caption: Supplementary Data

Genes (72): BMP4, THBS1, TNXB, SPOCK3, VWF, ZP1, AGRN, LAMA2, LAMA1, OTOG, EFEMP2, LAMB4, TNC, COL6A6, ADAMTSL1, MUC5B, LAMA4, BCAN, KAZALD1, WNT3, NID1, LTBP1, ADAMTS6, CLIP2, PLAU, OTOL1, USH2A, THSD4, COL12A1, ACAN, PGF, CCN1, LAMA5, SPOCK2, VCAN, COL1A1, KERA, TNN, TIMP1, ECM2, ADAMTS17, NTN4, THBS2, FBN2, MMP16, SPARC, COL4A6, COL6A1, OPTC, FN1, EMID1, TNR, EMILIN2, COL11A2, FBN1, EDIL3, LAMA3, LOXL2, MMP9, FBLN2, ANOS1, PAPLN, FBLN1, COL11A1, NTN3, CHAD, COL22A1, COL20A1, NTN5, ADAMTS7, EGFLAM, ADAMTS9
Column: supp_evu228_Supplemental_Spreadsheets_S1-S29.xlsx-S29_Pattern_to_Protein_Mapping-Unnamed_39
Caption: Supplementary Data

Genes (61): FBLN5, COL14A1, NID1, NTN1, DCN, VWF, CCN1, ZP3, LTBP1, FBN1, LUM, CELA1, ADAMTS15, NTNG2, ADAMTS7, ANOS1, MMRN1, SFTPA2, WNT7A, ADAMTSL5, NID2, OMD, ADAMTS17, OTOG, COL2A1, LAMA4, USH2A, MMP24, EFEMP2, ADAMTS8, LAMA5, VCAN, LAMA2, ADAMTS10, SPARCL1, COL4A2, COL12A1, BCAN, THBS1, TNR, FBN2, LAMA3, MMRN2, MMP23B, THBS4, PAPLN, ACAN, TFPI2, ADAMTS19, COL6A3, TNN, THSD4, SPOCK3, SMOC1, FBLN2, LAMB4, THBS2, TNXB, ADAMTSL3, COL8A2, KAZALD1
Column: supp_evu228_Supplemental_Spreadsheets_S1-S29.xlsx-S29_Pattern_to_Protein_Mapping-Unnamed_40
Caption: Supplementary Data

Genes (51): LAMA1, ADAMTS16, CLIP2, LAMC3, MMP10, ADAMTS12, TNR, NTN4, TNXB, EMILIN2, EFEMP2, COL6A1, ADAMTS6, ADAMTS17, LAMA5, MMP24, ACAN, PLG, LTBP1, HSPG2, FMOD, TNN, OTOG, WNT6, COL5A1, ADAMTS19, NPNT, FBLN1, FBN1, LTBP4, FREM1, FBN2, EGFLAM, SPOCK3, ADAMTS7, ANOS1, LAMA3, ADAMTS15, LTBP2, DCN, EFEMP1, COL6A5, VWF, HMCN1, AGRN, SMOC1, COL6A6, ADAMTS8, CCN2, LAMA4, COL4A3
Column: supp_evu228_Supplemental_Spreadsheets_S1-S29.xlsx-S29_Pattern_to_Protein_Mapping-Unnamed_41
Caption: Supplementary Data

Genes (45): USH2A, COL6A3, ADAMTSL1, LTBP2, SFTPD, ADAMTS7, OTOGL, ADAMTSL3, COL3A1, SPARC, LAMA2, EGFLAM, HAPLN4, COL12A1, LAMA3, EFEMP2, PAPLN, HMCN1, TNXB, MMP13, COL11A2, WNT10B, VWF, ANGPT1, ASPN, KERA, COL20A1, LTBP1, AGRN, THBS1, ADAMTS12, COL26A1, SMOC1, LAMB3, VWC2, ADAMTS17, NPNT, ADAMTS19, MMP10, FBLN1, ERBIN, COL10A1, LAMA5, FBN2, ADAMTS15
Column: supp_evu228_Supplemental_Spreadsheets_S1-S29.xlsx-S29_Pattern_to_Protein_Mapping-Unnamed_42
Caption: Supplementary Data

Genes (38): PAPLN, NID1, COL6A5, LAMA1, TNN, WNT5B, NTNG2, ADAMTSL3, COL20A1, FBN2, COL8A1, COL5A1, LUM, COL6A1, ADAMTS12, FBLN5, ADAMTS13, COL11A1, MMP20, NPNT, ADAMTS10, ADAMTS6, LAMC3, COL2A1, FBLN1, NTNG1, ADAMTS7, VCAN, PODNL1, MMP13, LAMA5, ADAMTS3, TNR, COL12A1, HAPLN1, LTBP4, ADAMTS19, ADAMTS15
Column: supp_evu228_Supplemental_Spreadsheets_S1-S29.xlsx-S29_Pattern_to_Protein_Mapping-Unnamed_43
Caption: Supplementary Data

Genes (34): HMCN1, ADAMTS15, NTNG2, LAMB3, PAPLN, FBLN1, KERA, COL28A1, MMP20, MATN1, ADAMTS6, ADAMTS13, LTBP4, COL11A1, FN1, COL5A2, WNT16, DCN, BCAN, MMP2, ADAMTS16, BMP1, ECM2, TNXB, EFEMP1, TNR, USH2A, LAMB2, ADAMTSL3, TNN, ADAMTS19, ADAMTSL5, ADAMTS3, ADAMTS12
Column: supp_evu228_Supplemental_Spreadsheets_S1-S29.xlsx-S29_Pattern_to_Protein_Mapping-Unnamed_44
Caption: Supplementary Data

Genes (33): EPYC, TNXB, LAMA2, COL3A1, ADAMTS15, LAMB1, USH2A, ADAMTS12, MMP2, PODN, ADAMTS10, COL27A1, LTBP2, ACAN, FBLN5, EFEMP2, ADAMTS6, MMP15, CCN1, ADAMTS2, VWF, ADAMTS19, FBN2, ADAMTS4, COL12A1, LAMB2, WNT4, LAMA1, ADAMTS3, MATN1, ADAMTSL1, FN1, COL20A1
Column: supp_evu228_Supplemental_Spreadsheets_S1-S29.xlsx-S29_Pattern_to_Protein_Mapping-Unnamed_45
Caption: Supplementary Data

Genes (33): LAMB1, COCH, MMP14, EFEMP1, WNT8B, NTN3, ADAMTS3, ASPN, COL5A2, LAMB3, ADAMTS19, ADAMTS6, ADAMTS8, EGFLAM, COL20A1, ADAMTS12, NID2, ADAMTS2, HMCN1, ADAMTS16, LAMA4, COL6A5, ADAMTS1, TNN, ADAMTS4, LAMA1, MATN1, ADAMTS13, LTBP4, MATN2, ECM2, COL1A1, MMP15
Column: supp_evu228_Supplemental_Spreadsheets_S1-S29.xlsx-S29_Pattern_to_Protein_Mapping-Unnamed_46
Caption: Supplementary Data

Genes (25): LAMB3, ADAMTS19, NTNG1, EFEMP1, MMP14, LAMA2, THBS3, FN1, BMP1, ADAMTSL1, ADAMTS14, WNT3A, ADAMTS3, ADAMTS17, COL28A1, LTBP2, ADAMTS6, PAPLN, ADAMTS2, TNN, LUM, MMP25, THBS2, MATN2, ADAMTS1
Column: supp_evu228_Supplemental_Spreadsheets_S1-S29.xlsx-S29_Pattern_to_Protein_Mapping-Unnamed_47
Caption: Supplementary Data

Genes (24): FBN2, ADAMTS14, COL1A1, ADAMTSL1, MMP25, LAMC3, MATN1, ADAMTS6, ADAMTS2, ADAMTS13, COMP, NTNG1, ADAMTS1, LAMB2, MMP17, FN1, ADAMTS4, ADAMTS7, COL12A1, PAPLN, WNT2B, ADAMTS20, DCN, MATN2
Column: supp_evu228_Supplemental_Spreadsheets_S1-S29.xlsx-S29_Pattern_to_Protein_Mapping-Unnamed_48
Caption: Supplementary Data

Genes (21): MMP7, ADAMTS6, LAMB1, WNT11, MMP17, PAPLN, ADAMTS5, COCH, ADAMTS10, LAMB2, ADAMTS1, ADAMTSL3, EFEMP2, NTN1, ADAMTS13, ADAMTS14, LTBP4, ADAMTS20, ASPN, ADAMTS3, HMCN1
Column: supp_evu228_Supplemental_Spreadsheets_S1-S29.xlsx-S29_Pattern_to_Protein_Mapping-Unnamed_49
Caption: Supplementary Data

Genes (19): MMP19, MATN2, ADAMTS2, ADAMTS16, THBS3, WNT10A, ADAMTS20, MMP7, ADAMTS6, ADAMTS5, ADAMTS10, ADAMTS1, HMCN1, NTN4, NTN3, ADAMTS15, LAMB1, ADAMTS14, ADAMTS3
Column: supp_evu228_Supplemental_Spreadsheets_S1-S29.xlsx-S29_Pattern_to_Protein_Mapping-Unnamed_50
Caption: Supplementary Data

Genes (17): ADAMTS20, ADAMTS12, ADAMTS6, ADAMTS5, MMP19, CCBE1, ADAMTS16, WNT9A, ADAMTS10, LAMA2, MATN1, PAPLN, FBLN5, ADAMTS14, NTN3, HMCN1, MMP3
Column: supp_evu228_Supplemental_Spreadsheets_S1-S29.xlsx-S29_Pattern_to_Protein_Mapping-Unnamed_51
Caption: Supplementary Data

Genes (17): LAMC3, LTBP2, ADAMTS1, COMP, WNT5A, ADAMTS2, ADAMTS19, MMP28, COL20A1, ADAMTS5, MMP3, ADAMTS14, ADAMTS20, ADAMTS10, LAMA2, ADAMTS16, HMCN1
Column: supp_evu228_Supplemental_Spreadsheets_S1-S29.xlsx-S29_Pattern_to_Protein_Mapping-Unnamed_52
Caption: Supplementary Data

Genes (16): COL21A1, WNT7B, MMP16, ADAMTSL1, ADAMTS10, ADAMTS16, PAPLN, EFEMP2, LAMC3, MATN2, ADAMTS14, ADAMTS2, MMP26, SPON1, ADAMTS20, LAMA4
Column: supp_evu228_Supplemental_Spreadsheets_S1-S29.xlsx-S29_Pattern_to_Protein_Mapping-Unnamed_53
Caption: Supplementary Data

Genes (13): MMP11, NID1, MMP21, ADAMTS13, NTN1, EFEMP1, ADAMTS10, ADAMTS5, ADAMTS16, ADAMTS20, ADAMTS1, LAMA4, PAPLN
Column: supp_evu228_Supplemental_Spreadsheets_S1-S29.xlsx-S29_Pattern_to_Protein_Mapping-Unnamed_54
Caption: Supplementary Data

Genes (12): THBS4, ADAMTS10, HMCN1, NTN4, ADAMTS14, ADAMTS1, MMP28, ADAMTS20, ADAMTS16, MMP12, NTN1, ADAMTS3
Column: supp_evu228_Supplemental_Spreadsheets_S1-S29.xlsx-S29_Pattern_to_Protein_Mapping-Unnamed_55
Caption: Supplementary Data

Genes (8): NTN4, MMP16, SPON1, ADAMTS10, FBLN5, ADAMTS16, ADAMTS4, ADAMTS14
Column: supp_evu228_Supplemental_Spreadsheets_S1-S29.xlsx-S29_Pattern_to_Protein_Mapping-Unnamed_56
Caption: Supplementary Data

Genes (6): ADAMTS6, LTBP2, ADAMTS16, SPON1, MMP21, ADAMTS20
Column: supp_evu228_Supplemental_Spreadsheets_S1-S29.xlsx-S29_Pattern_to_Protein_Mapping-Unnamed_57
Caption: Supplementary Data

Genes (5): MATN2, THBS2, CLIP2, MMP12, ADAMTS5
Column: supp_evu228_Supplemental_Spreadsheets_S1-S29.xlsx-S29_Pattern_to_Protein_Mapping-Unnamed_58
Caption: Supplementary Data

Paper: PMC4224354
